Paper: PMC8322778
Gene lists read by software from the paper's tables and supplementary files (Rummagene). Names were converted to human gene symbols, whatever the organism studied; row order is not kept.

Column: fgene-12-622078.nxml--Mutant_gene
Caption: followed by a large number of fractures, and three patients (10.3%) had no fracture (**Table 1**)  Demographic features and fracture incidence of rare types OI patientsP4HBPLS3TMEM38BWNT1LEPRE1SEC24DSERPINF1FKBP10IFITM5
Genes (9): SERPINF1, WNT1, SEC24D, PLS3, P3H1, TMEM38B, FKBP10, IFITM5, P4HB
